Paper: PMC12033958
Gene lists read by software from the paper's tables and supplementary files (Rummagene). Names were converted to human gene symbols, whatever the organism studied; row order is not kept.

Column: mmc1.docx-1-Supplement_label
Genes (15): RPS13 RPS27 RPS5 RPS25 RPS26 RPS21 PSMD1 RPS23 RPS19 RPS18 RPS20 RPS15 RPS16 RPS17 RPS24
